Source: Rummagene, which extracts columns of genes from supplementary tables. Genes are given as human symbols even where the study used another organism, and not in the table's order.

Genes (6): INPP5E INPP5B INPP5A OCRL PTEN INPP5D
Column: cb500161z.nxml--Unnamed_0
Caption: Figure 2A. IC50 values were in the low micromolar to high nanomolar range (Table **1**)  Activity from Dose Response Curves of Top Compounds in the Two Identified ClassesaenzymeSJ1OCRLINPP5BSHIP1INPP5EINPP5AcSAPPTENspingomyelinase

Paper: PMC4076014
